Paper: PMC12142517
Gene lists read by software from the paper's tables and supplementary files (Rummagene). Names were converted to human gene symbols, whatever the organism studied; row order is not kept.

Column: mmc8.docx-0-Symbol
Genes (8): CCL18, CXCL13, CXCL11, STAT5A, CCL19, CCL5, CD38, CCL8
